Paper: PMC4557083
Gene lists read by software from the paper's tables and supplementary files (Rummagene). Names were converted to human gene symbols, whatever the organism studied; row order is not kept.

Column: srep13660-s6.xls-Sheet1-Unnamed_1
Caption: Supplementary Table S5
Genes (387): CDS2, HSPB1, PIAS1, KLC3, BAG6, ARGLU1, VDAC2, SNW1, KRT8, RBMX2, RRP36, CLASP1, EXOC1, NF1, EXOSC9, TOP2A, NONO, EML1, PLIN1, C11orf58, HDGF, WDR37, FAM234A, PDAP1, GPSM3, SCAF1, AFDN, ZMYND8, TRA2B, CBX3, MYH9, PGM3, KLC2, PRKAR1A, BCL9L, KTN1, FKBP15, ACLY, COPB2, CCNK, EPB41L1, BRD3, HNRNPD, TJP2, C6orf132, PCYT1A, TNS1, ZKSCAN1, LASP1, LMO7, KRT23, NMT1, TAGLN2, DPYSL3, TBC1D10B, VIRMA, CTNNA1, MAP1B, LARP1, OSBP, LRBA, LMNB2, NUP155, SNTB1, H1-10, LARP4B, JUP, SLC2A1, BAIAP2L1, KRT17, IQGAP1, CTTN, SART1, LSR, ALDOA, WDR44, SPRR1A, CSNK1A1, LLGL2, RBM10, CTPS1, CASZ1, RPS3, POU2F1, TNIK, CWC25, STUB1, CDHR5, CCAR2, ABCF1, MKI67, SCAMP2, TRA2A, XRN2, H1-3, IRF2BPL, PTGES3, N4BP1, LARP7, STK10, MSL3, TAF12, NHERF1, DOCK7, H1-2, H1-4, ARHGAP32, SUN2, IFI16, HNRNPUL2, SRSF4, SCRIB, ACAP2, SON, CWF19L2, HECTD1, MAP4, PATL1, PUM2, TMEM40, ITPRID2, NRDC, GREM2, SLTM, SMARCA4, CWC22, YAP1, PPP1R2, G3BP2, TJAP1, RBL2, ATXN2L, MAP7D1, LAD1, SNRNP70, ANKIB1, EML4, PPHLN1, TCEA1, EIF5B, VPS4B, FNBP1L, TCOF1, PLEKHG3, PCM1, CAST, VPS4A, CCNY, APPL1, PKM, PGM2L1, EEF1D, MYO1E, PRRC2C, KLF3, EVPL, XPC, SRSF6, MISP, EPPK1, ZRANB2, MCM2, STMN1, NUCKS1, RBM15B, HMGA1, ANKS1A, WRNIP1, CASC3, HNRNPA1, RBBP8NL, CTNNB1, SET, DDX23, SF1, ZC3H18, CNOT12, NAA30, MEPCE, DNM1L, CARHSP1, NUCLEOLIN, GTF2F1, BICRA, TMCC1, NUMA1, ARHGAP17, APIP, NAA10, MYO18A, LSM14A, BAIAP2, CCDC137, GRAMD1A, ZNF687, CNOT2, BNIP3, EPRS1, MTMR11, NELFE, CFL1, PPA2, SEC31A, EIF4G1, CGN, IWS1, CCDC9B, ITSN1, ITGB4, LNPK, MARK3, EPS15L1, HRNR, USP6NL, SRRM2, ABLIM1, PAK1, FOXK1, TRAFD1, HMGN3, EPS8L1, YY1, SPTBN1, TMPO, SLU7, PML, PPFIBP1, NUP93, MYOF, CHD4, TTN, PGRMC1, PALLD, HTATSF1, HUWE1, AGFG1, KRT19, VIM, VDAC1, ZNF185, FLNA, RCC1, DSP, HDAC1, ZFP91, ZC3H4, CCDC6, PRPF38B, SH3BP5L, PHACTR2, CANX, NUP214, MGMT, NOLC1, BAD, PTK2, KRT20, SSH3, GPATCH8, TERF2IP, NDRG1, PLEKHA6, H1-5, DSC2, DSG3, FTH1, USP24, KRT13, CDK12, TP53, ZC3H13, STIM1, STRIP1, EIF2A, PSMA3, RPTOR, TRIM29, LARP4, CD2AP, C2CD5, TBC1D5, MAP4K5, TJP3, MAPK8IP3, HSPA12B, GRB7, CC2D1A, BLTP3B, PHF8, LIMA1, NDRG2, PLEC, PSIP1, TRIP12, ABI1, HNRNPC, SEC62, LBR, SRSF11, BAZ1A, CAMK2G, RPLP2, SCEL, SH2D3A, ABI2, SMARCC2, FCHO2, RAB12, EIF4B, RBM8A, SRFBP1, UBR4, STT3B, PDLIM5, BCLAF1, SYNPO2, PCDH7, DOCK1, LMNA, WBP4, HDGFL2, EIF4G2, RBM25, SRSF2, PALM3, ATP2B1, RGS3, SCAF8, MYBBP1A, SNTB2, PI4K2A, VCL, CRYBG2, FOSL2, UTP18, ERBB2, AAK1, MVP, RBM15, LMNB1, PDLIM4, SPTAN1, YBX1, YTHDC1, TBCB, EIF4H, NAB2, THRAP3, MARCKSL1, MLLT6, XRCC1, WWP2, NHSL3, NCOR2, RSL1D1, G3BP1, PRKRA, PCDH1, KAT7, NFIC, KIF23, EFHD2, PNN, ACIN1, IRF2BP2, CCDC86, AHNAK, ARRB1, TJP1, PKP2, HSP90AA1, SRRM1, HSP90AB1, SRSF9, ADD1, SACK1H, CUEDC1, HMGN1, PNISR, IRF2BP1, SLC35B2, FLII, SNX17, MAP2, TCF7L2, DBNL, EPS8

Column: srep13660.nxml--Gene_Symbol
Caption: indicating that the gastric tumors biopsied with the conventional device experienced similar ischemic conditions (**Table 1**)  A list of phosphosites with upregulation of phosphorylation in both the profiling experiment at 2 vs 0 minutes and the biopsy experiment comparing the conventional to the cryogenic deviceHSPB1EIF4HPRKRALMO7PDLIM5PNN
Genes (6): EIF4H, PNN, LMO7, PRKRA, HSPB1, PDLIM5
